Paper: PMC6562499
Source: Rummagene, which extracts columns of genes from supplementary tables. Genes are given as human symbols even where the study used another organism, and not in the table's order.

Column: fped-07-00225.nxml--Gene
Caption: regarding the functions of ASDs-associated genes whose expression changes had already been observed (see **Table 2**)  Candidate genes of ASDs whose expression has either been assessed on post-mortem brain tissue and or in iPSC-derived cellsRELNBDNFMARK1SLC25A12GAD1GRM5TRPC6MBD5SATB2EHMT1TCF4CHD8GRIN2B
Genes (13): BDNF, CHD8, EHMT1, GAD1, GRIN2B, GRM5, MARK1, MBD5, RELN, SATB2, SLC25A12, TCF4, TRPC6
